Gene lists read by software from the paper's tables and supplementary files (Rummagene). Names were converted to human gene symbols, whatever the organism studied; row order is not kept.

Genes (10): ABCA1, ABCC1, ABCE1, FOXO1, KIF3A, KLF5, SMAD3, SMAD5, SOX11, SOX9
Column: JCMM-28-e18070-s001.docx-0-Gene

Paper: PMC10902310
